Paper: PMC5580653
Source: Rummagene, which extracts columns of genes from supplementary tables. Genes are given as human symbols even where the study used another organism, and not in the table's order.

Column: supp_gad.301549.117_Supplemental_Table_S2_HCAEC_Dach1_OE_RNAseq_padj_0_00.xlsx-HCAEC_Dach1_OE_RNAseq_padj_0_0-symbol
Caption: Supplemental Material
Genes (764): EDN2 RSAD1 PRSS3 PLEKHG4 SGSM1 SKIL CD74 DHRS9 MMRN1 KLK6 DAAM2 PPY SERPING1 RASGRP3 DST NEURL1 PSTPIP2 ATP2B4 OAF PAPPA KRT16 NPR1 ADAM8 ADAMTS1 TNFSF10 NOG DSEL NECTIN1 SAMD9L RAB3B CRIM1 GJA1 CHST15 HIF3A CD22 P4HA3 LCN1 LYVE1 NRG1 CRABP2 SLC7A8 ADAMTS14 ZFHX4 TXNRD2 S1PR1 RASL12 MOV10L1 LOX GREM1 RNF213 PLXNA1 ELF3 IRF6 MET TNFRSF9 RSAD2 TYMP CYGB VCAN DAB2 ARHGAP22 ADRA2C STEAP1 SYT7 SPON2 PLSCR1 ITPKB SLC12A8 PALD1 TFEB DMKN NCCRP1 NR2F1 NPPB SDK2 TNS1 ATP8A1 FTH1 MAPK13 IL6 CRTAC1 AQP2 ARID3C IFI35 LAMB3 ABL2 C1S FAM78A SPIN4 IRS1 TMTC1 SORL1 SSBP3 TIPARP CRB2 MX1 IFIT1 S100A4 GLIS3 CPA4 PLA2G5 EPN3 AGFG2 PIK3R3 STARD8 CCL2 GNA14 FLT1 IFIH1 LTBP1 PDE3A CLDN1 ANK1 CXCL2 CEMIP ARMCX2 TGM2 GULP1 GPR176 WNT7B PNMA2 GDPD5 RNF121 CADM3 AQP3 MGAT5B PTPN22 TMEM87B NBEAL2 ISG15 APBB2 PLA2G4A AMIGO2 ITGA2 CSGALNACT1 SBSN APOLD1 DUSP5 LRRC70 CORO2B B3GNT7 PLAT CUL4B TBX18 COL8A1 LRP11 EPS8 JAG1 KCNF1 NXN HSPB7 RCSD1 KCTD12 SHB PLLP L1CAM HHIP NFKBIZ NR5A2 WNT6 PIK3IP1 TNK2 FAT1 ZNF395 CKB CRISPLD2 F2R SLC6A6 MAN2A1 VDR PAPSS2 MGAT3 G0S2 PLSCR4 CCN2 NKAIN4 BMPR2 THSD7A ACP5 COLGALT1 SEMA3D BDNF DES ANO1 DIPK2B COL1A1 PGC CCND2 CCR7 ADGRG1 STAT1 CEBPA ADD3 PRR9 TFPI KLHL3 EPB41L3 UNC13D NEK7 INHBB SERPINA5 HSPB8 C1QTNF6 CBLN2 UNC5B AHR LOXL1 PHETA1 SLC2A12 PTGES PTPRK GRB14 DLK1 NYAP1 PLEK2 YIPF5 ISLR CD9 CTHRC1 GJA4 COL6A2 RAB11FIP1 EMCN SMPD1 PLCB2 RNASE7 PTPRE CYP1B1 ANKRD33 NUAK2 SERPIND1 WNK4 LHX1 ARSJ INKA2 NMRK2 PYY VGLL3 OTOGL IFITM1 TTYH2 ARSI RRAD PREX2 TMEM47 RALA RND3 DIO2 AQP5 TENM3 WSCD1 UCHL1 C1QTNF1 PI16 SP6 NRP1 IFI6 KRT74 FZD4 CLEC14A TNFSF4 SORBS2 TM2D2 APLN SPRY1 COL7A1 DKK1 DDIT4L TBX1 OSGIN2 CXCL16 COL3A1 SLC39A6 FAT4 SLC38A2 KRT72 COL5A2 GRID1 PLCXD1 SLC6A2 EFNB2 IVL SRPX2 TOX KCNK5 AADAC ITLN1 ETS1 TRNP1 COL6A3 FAP BST2 LIMA1 AFAP1L1 ARSK EPSTI1 ADGRF5 MSL3 CXCL10 SERPINE1 HERC6 ARHGAP23 WNT3A NLGN1 NEURL1B OASL CNTNAP3B PCDH9 ITGA4 FNDC3B MCTP1 UBXN10 PRSS8 CHMP5 DAGLA DLL4 KRT18 FBLN5 RARB CDH4 PEG10 LINGO1 NCOA7 CXCL6 CEP170 CAPN2 PGK1 PTGIR THY1 ARRB1 PLXNA4 ABCA6 ADAMTS6 MPP4 NID2 USP2 ISLR2 FAM222A S100A3 TENT5A ADRB3 XAF1 GRAMD1B ITGB4 CDA NUPR1 ADGRB1 ZNF114 PLOD2 PTX3 MYEOV CXCL1 PODXL SLC7A14 KRT8 MYLK TUBA1A S100A10 CD248 FDXR RELN TAGLN PHGDH JPH2 TFEC ABCC3 SSC5D MUC17 HK2 SPACDR SCUBE1 SLC7A11 LZTS1 DLX3 NOS3 PLEKHG3 FILIP1L S100A9 MBP KRT19 MMP9 SPTBN2 TMEM171 EFEMP1 CATSPERG WASHC4 CMPK2 RASSF2 VWA1 NRROS CA4 EFNA5 PDGFRB RGS2 FAM107A STARD13 APOA1 TPST1 DYSF PTGS2 SOX9 ADORA1 KLK10 HTR1B KCNK17 CXCL8 NEDD9 TMEM158 PPFIBP2 RUNX3 MLXIPL SAMSN1 SERPINA1 CYP11A1 HTRA1 PADI3 IL1B SH2D5 PAK6 SERPINE2 SDC4 BMX ITGB8 MYCBPAP TMC8 TSPAN13 USP18 KCTD16 PLEKHA6 CTSS SCARB2 RASIP1 MAPKAPK3 KCP CCND1 OAS1 ARHGEF4 SFN EDIL3 CXCL12 CILP SECTM1 IGFBP6 SPDEF GRM4 SAA1 SLC32A1 DCBLD2 WWC3 LHFPL2 ZMIZ1 PDE7B ZNF219 NEGR1 CSPG4 ITGBL1 GBP5 PADI1 PHYHIP SDC1 PLA2R1 SPNS2 RASGRF1 ADAM9 PSAPL1 KAZN STAC2 SH3PXD2A CD200 MAPRE2 CACNA1G KIF26A ACSL6 HES2 FLNC TMT1B CACNA2D2 CFH MRGPRF PAEP BTK EFHD2 SUSD5 TP53I11 IFI44 PDGFD CHI3L1 CLEC4M RIGI FAIM2 ATG9B SEMA3C CCDC85A EXOC6 SLC6A12 ALDH1A1 ARL6IP5 KIF19 GALNT1 CYP17A1 DSP ANKRD33B TBC1D4 CDKN1C SLC6A17 VANGL2 DNER N4BP3 BCL2L13 PDPN DNAJB4 GPR68 PKIA PITX1 ARID5B NT5E ITM2A ITPR2 B3GAT1 COL5A3 PLCD3 SHANK1 SHROOM3 AMPD3 GBP4 BCL2L1 SWAP70 SLC27A3 NOCT PKD1L2 DRAXIN ITGAV C1R LOXL4 EGR3 BMP2 TNFAIP6 RIPK2 ASRGL1 LPXN MAFB SYT12 EPHB3 S1PR3 WDFY3 MAP2 KRT1 ROBO1 TMEM255B SULT1B1 FGFR1 RAP1GAP MAP3K1 CCDC69 GDF2 SELL KLK13 MX2 ADGRB2 KRT75 NMNAT2 VGF ATG16L2 BIRC7 ANKRD50 SDK1 STX3 TRIB3 PDE4D IGFBP2 DCN CPNE7 GALNT9 UNC13A DEGS2 TIMP3 ADAM12 CD52 LTB SPOCK1 CACNA2D1 RHOJ TIPE3 SP100 TNIP3 TRIM63 THBS1 GASK1B CALCRL LRRC8D KCNK3 CPM SEL1L SH3BP5 CAMK2B IGFN1 PRR29 ARC MID2 SLC8B1 CNIH3 HR HHEX PANX1 LAMA2 COL1A2 SAMHD1 WDFY4 SGCE LAMP2 MLLT11 ARHGAP27 CARD16 TGFBR2 CMKLR1 ICAM2 IFI44L TGFB2 SLCO2A1 MEST RASSF8 HNF4A KRT17 F2RL1 SOX7 ZAP70 COL13A1 RAB32 TMCC2 XIRP1 LPAR5 ZNF365 CLDN7 TRAF1 RASD2 OAS2 GPX3 VEGFA MMP2 IGFBP1 FMOD VEGFC FBLN2 STRA6 CNR1 PDE2A ITGA5 PLAU FABP3 ARHGAP25 MLPH DUSP4 BPGM STC1 DGAT2 KLHDC8A APOE CYP4F11 DRP2 CDH2 CXCL11 LAMP3 CCR4 KRT14 LRP12 ATP2A3 IKZF2 WFS1 PTPRU HEYL ALCAM FSTL1 IGFBP3 WWTR1 ALPL ZNF117 SYNPO2L PTGS1 ABI3BP PTK2B LRG1 TNFRSF19 PADI2 LITAF DDX60 IL17RD NRCAM FER1L6 MMP10 TNFRSF1B TFF1 ESPN SAT1 FLRT2 IFIT3 DTX4 RSPO3 LBH CACHD1 CASP4 XYLT1 AIF1L CSGALNACT2 SGK1 CD55 HIVEP3 PITPNM3 PPL FSTL5 CLEC11A P4HA1 SDC2 CXCL3 HSD17B2 THBD MYOZ2 CYTL1 DACH1 AQP1 ELN MTSS2 CHST1 CYP26B1 CCDC85C LCN2 VMP1 TMEM37 DUSP2 EPGN NAV3 WNT10A IFI27 ITGB1 PRG2 GFPT2 FZD6 TRIM29 HSD3B7 ADGRE2 BMERB1 FST PDGFRA CTSH TRIM22 HSPB6 FGF5 CCDC80 TNXB TGFA SEMA7A SAMD9 ANTXR2 VSIR CAMK2A LHX6 GJB3 TFPI2 TENT5B KRT80 CLDN4 CEMIP2 PIEZO2 GNG11 CD82
